Source: Rummagene, which extracts columns of genes from supplementary tables. Genes are given as human symbols even where the study used another organism, and not in the table's order.

Genes (5): PAX8, PMEL, SMARCB1, SMN1, TTF1
Column: main.nxml-Table_1-Marker_1

Paper: PMC12374204
